Gene lists read by software from the paper's tables and supplementary files (Rummagene). Names were converted to human gene symbols, whatever the organism studied; row order is not kept.

Genes (31): ATG16L1, BAX, CDK2, CTSZ, EEF1A2, EIF4E, ELAVL1, ELL2, GABARAP, GATA1, HSP90B1, LARP1, LCK, LPL, MAFB, MFN2, NFE2L2, NUPR1, PIK3R1, PROM1, RB1, RB1CC1, RELB, RUNX1, SELP, SEMA7A, SIRT2, SMAD2, SP110, TREM2, TSC22D3
Column: Table_5.xlsx-0-48_hours-Upstream_Regulator
Caption: (p <0.05 and a Z-score ≥2) in ISF and 35 in SF (Figure 7A, **Supplementary Table 5**)  Click here for additional data file

Genes (29): CREBBP, DDIT3, DOCK8, EP300, FOXO3, GABARAPL2, IKBKB, IL18, IL1B, IL6R, IRF1, JUNB, MAPK3, MYD88, NFKB2, NOD2, NR1H3, PRKCD, REL, RELA, SAMSN1, SELP, SP1, STAT3, TGFA, TGFBR2, TLR2, TREM2, TSPO
Column: Table_5.xlsx-48-96_hours_SF-Upstream_Regulator
Caption: (p <0.05 and a Z-score ≥2) in ISF and 35 in SF (Figure 7A, **Supplementary Table 5**)  Click here for additional data file

Genes (9): FN1, IRF1, ITGA11, ITGB3, SEMA7A, SKIL, STAT1, SUCNR1, TLR3
Column: Table_5.xlsx-6-10_days_SF-Upstream_Regulator
Caption: (p <0.05 and a Z-score ≥2) in ISF and 35 in SF (Figure 7A, **Supplementary Table 5**)  Click here for additional data file

Paper: PMC8692379 (part 4 of 4)
